Paper: PMC11009347
Gene lists read by software from the paper's tables and supplementary files (Rummagene). Names were converted to human gene symbols, whatever the organism studied; row order is not kept.

Column: 41598_2024_57194_MOESM2_ESM.xlsx-Supplementary_Table_2-Supplementary_Table_2_Transcripts_analysed_by_for_qPCR_together_with_porcine_primer_sequences_used
Genes (23): IGFBP1 KNG1 PAX7 RET MYOG ALDOB SELL PNPLA3 CCL16 MYOD1 RPL4 APOB AHSG TF MSTN PLG F5 HPRT1 KLB UCP3 MYBPC2 TOP2B ACTN3
